Paper: PMC11423461
Source: Rummagene, which extracts columns of genes from supplementary tables. Genes are given as human symbols even where the study used another organism, and not in the table's order.

Column: CAM4-13-e70238-s002.xlsx-Table_S1-Unnamed_1
Genes (42): AGA, ARSA, ARSB, ASAH1, CLN3, CTNS, CTSA, CTSK, FUCA1, GAA, GALC, GALNS, GBA1, GLA, GLB1, GM2A, GNPTAB, GNPTG, GNS, GUSB, HEXA, HEXB, HGSNAT, HYAL1, IDS, IDUA, LAMP2, LIPA, MAN2B1, MANBA, MCOLN1, NAGA, NAGLU, NEU1, NPC1, NPC2, PPT1, PSAP, SGSH, SMPD1, SUMF1, TPP1

Column: CAM4-13-e70238-s002.xlsx-Table_S2-Unnamed_2
Genes (9): GAA, GALC, GLB1, GNPTAB, HEXB, HYAL1, MAN2B1, SGSH, TPP1

Column: CAM4-13-e70238-s002.xlsx-Table_S3-Unnamed_3
Genes (6): ASAH1, GALC, GBA1, GNPTAB, HEXB, HYAL1

Column: CAM4-13-e70238-s002.xlsx-Table_S5-Unnamed_2
Genes (8): ASAH1, GALC, GBA1, GNPTAB, HEXB, HYAL1, MAN2B1, SGSH
